Gene lists read by software from the paper's tables and supplementary files (Rummagene). Names were converted to human gene symbols, whatever the organism studied; row order is not kept.

Genes (6): PTCH1 CCND1 AKT3 NRAS CCND2 NTRK3
Column: 41467_2018_7041_MOESM11_ESM.xlsx-SD9_clinical_UTR_mutations-Unnamed_2
Caption: in genes of clinical interest: AKT3 (CRC-002), PDGFRA (CRC-005), and AKT2 (CRC-010) (Supplementary Data **9**)  Supplementary Data 9

Genes (118): PTPRT XYLT2 ARHGEF12 FAM171B ZFP36L2 MAP7 ARHGEF9 ASXL1 DACH2 FOXP2 HLA-A ARHGEF33 ARHGEF11 SMAD3 MVK EPHA3 SOX9 NBN BRAF MAP3K21 CASP8 FRMD4A PCBP1 TCERG1 SMAD4 TCF20 TRPM3 LRP1 NRAS ARHGEF6 ANO6 TGIF1 AMER1 CARD11 MIER3 ARHGEF15 LRP1B PTPRS FZD3 SMAD2 ARHGAP5 ANO5 PTEN ARHGEF4 HLA-B ARHGEF35 ARHGEF19 LIMK1 XKR4 PLEKHA6 ERBB2 TGFBR2 CNTNAP2 MGAT3 FZD10 ERBB3 TCF7L2 ARHGEF1 CDC27 NTRK3 GRIN2A AXIN2 CBL BMPR2 APC ARHGEF3 SPHKAP LARP4B ARHGEF10L MUC17 CHD4 CTCF ADD2 WNT16 ARHGEF37 SIN3A ADAMTS3 CBLB ARHGEF26 ERBB4 ACVR2A PTPN12 ARHGEF25 MYO1B TP53 ARHGEF2 ARID1A ARHGEF10 ARHGEF18 GPC6 PRKCQ ARHGEF40 HK3 RNF128 ZBTB20 LRP5 EPHA5 ATM FHOD3 EDNRB FBXW7 GDF5 ARHGEF16 PIK3CA CTNNB1 MSH6 MSH3 ARHGEF38 ARHGEF7 ARHGEF17 ACVR1B B2M ATXN2L KRAS ADAM30 ARHGEF5 RNF43 XKR8
Column: 41467_2018_7041_MOESM8_ESM.xlsx-SD6_Mutual_exclusivity_extern-Gene_A
Caption: analysis allowed us to place additional components to this model (Fig. 4, Supplementary Data **6**)  Supplementary Data 6

Genes (118): SMAD3 ANO5 MAP3K21 MIER3 ERBB2 GRIN2A FZD3 ARHGEF38 CNTNAP2 GDF5 NBN TP53 LARP4B WNT16 HLA-B BMPR2 ARHGEF19 KRAS LRP1 ARHGEF5 SMAD4 PTPRT ARHGEF37 BRAF TGIF1 ADD2 CTNNB1 ARHGEF10 CBL RNF43 ARHGEF16 ARHGAP5 XKR8 ARHGEF6 CARD11 MVK SMAD2 CDC27 SIN3A TCERG1 ERBB3 HLA-A FOXP2 FHOD3 ARHGEF35 LRP1B ADAMTS3 ZBTB20 MSH6 ARHGEF9 ADAM30 EPHA5 NTRK3 EDNRB ARHGEF33 NRAS ARHGEF26 TCF7L2 XYLT2 PLEKHA6 ARHGEF40 TGFBR2 LIMK1 ARHGEF3 GPC6 CASP8 ARHGEF18 ARID1A ARHGEF2 ARHGEF1 PTPRS ARHGEF25 ERBB4 ACVR2A FZD10 EPHA3 MUC17 ZFP36L2 PCBP1 SOX9 CHD4 CTCF MAP7 ASXL1 PIK3CA ARHGEF12 MGAT3 PTEN ATXN2L PTPN12 RNF128 ANO6 XKR4 FBXW7 FAM171B ARHGEF17 APC B2M ARHGEF7 ARHGEF4 HK3 ARHGEF10L ARHGEF15 PRKCQ DACH2 AXIN2 ZNRF3 LRP5 TCF20 MSH3 ATM AMER1 FRMD4A SPHKAP CBLB ARHGEF11 MYO1B TRPM3
Column: 41467_2018_7041_MOESM8_ESM.xlsx-SD6_Mutual_exclusivity_extern-Gene_B
Caption: analysis allowed us to place additional components to this model (Fig. 4, Supplementary Data **6**)  Supplementary Data 6

Genes (1548): POLR3A CCDC63 PAPSS2 SEC14L1 RABGAP1L FSHR MYO18A GON4L CAMKMT ARHGAP25 GDF10 TMEM119 MPPED2 STK35 NRN1 FSIP1 GDPD5 DDX59 FN3K SMARCAL1 COL27A1 CCL3 PON1 RAB5C HGSNAT AHCYL1 TNFSF11 LSM12 SCG2 SGCD NAALADL2 RPS6KA1 TGFA KIAA0825 UCN3 RERE CATSPERT C1orf21 GPBP1 CYTH3 ADARB2 ABCB1 ABRA RFTN2 FGF5 APMAP PHEX NME5 CAV2 PRR4 SEMA3D ASMT GABBR1 PID1 DOK4 ROPN1 SCAP CCSER2 ASTN1 NLRP7 DENND2B ESF1 SPAG1 SYBU KAT6B CPEB4 ZNF254 PDE11A CMTM8 TMEM17 HSD17B11 PDE4DIP SPINK4 CCDC57 STK32B SLIT3 SNRPN ERC2 GABRG1 TUFT1 ZNF385D SQSTM1 PHYHIP DSE GABRA6 WHRN RBM33 PYHIN1 ROS1 TEK SERP2 CRTC3 SIRPA C10orf67 CYP4F12 KIF1A SFSWAP CCDC112 TYW1 LDLR FAM124A ZMAT4 SHC3 GRID2 DDX21 UNC13B MAP3K20 SLF2 IMMP2L TMEM64 HS3ST3A1 MCTP1 SIL1 BRINP3 PRKD1 LYPD6B MNAT1 ADAMTSL1 CNKSR2 CDH18 CAB39 NDFIP2 SLC24A3 SMARCC2 ARPC3 COG8 RGS6 ZC3H6 ADAMTS9 PINLYP MYOZ2 VIP SNRK ATP6V1G1 PLD5 ZNF19 EPHA3 HDX PARP1 AARS1 C7 CDCA5 PDE6C PHF2 THSD7A MMP19 SLC35E4 KRT20 CSMD3 PIP5K1B GRSF1 IFT22 RPAP1 DNAJC9 SLC26A7 CDK8 CDH4 SNU13 OR8D1 OTOL1 RAP1A LY75-CD302 WDR75 CNTN5 CCDC88C TFB1M OR2T3 PIWIL4 TBC1D3G ANKLE2 DGKI PUS10 VPS41 TNRC6A CSMD1 GNB4 KCNK13 IFNK SMIM43 SLC44A5 TBCK MYO1F PC NAV2 GOLGA3 ZPLD1 ANAPC10 SDHC HCRTR2 ZNF521 ATAD3B CCN4 BCL2L14 PDE5A EEF1D SNRPC ABCA13 TNC GRHL2 DEK HS1BP3 PACS2 KLHDC10 PAPPA2 ANK3 HNRNPC COX6C PKD1L3 DDX20 USP6 PLEKHH1 OVOL2 RUNX1 BSND AIM2 GBP1 OVCH1 PPP3R1 MED4 ENPP6 TATDN1 IFNGR2 CCDC141 RNF41 GRK5 ANKRD30A ALK KCNJ3 NEO1 PHACTR2 TRERF1 GIMAP7 DRC11 CCND1 C18orf32 GRM7 FAM53B ITGA4 GGA1 NTF3 FAM222B IL1RAPL2 CTCFL MAST2 NFX1 BHLHE41 YBX3 RIOK3 KCNH5 RIMBP2 FNBP1 SEC24A FAM171A1 KLHL6 CSMD2 ANKRD7 TMEM163 NEMP1 LGALS3 TRAF3 SNX30 AUTS2 RCN1 FAM47B MAP4 CEP57L1 SLC16A14 SDC2 RIF1 AFF1 CHCHD6 TSPAN12 KRTCAP2 ARHGAP15 FSTL5 MAP4K4 ARHGEF12 PSPC1 MED23 DSTN RPS6KB1 MAP2K4 ADAP2 NRCAM TANC2 PTPRT KLHL23 OSBPL6 ZFP41 MIER3 KCNH1 USP22 UNC5D NBEA AGT TSPAN17 UGT2B15 BEND4 HEATR1 FTO KIF16B IL13RA1 SLC28A3 CA10 NOL4 YPEL2 MMP8 SCAPER GRID1 CDH13 IL37 HLF PRRG1 AMN SNAP91 RBM6 ERG ARFGEF2 FJX1 CCDC126 ERFE ZNF827 TAF4B TBX5 LYRM2 KCNH7 PTCH1 CNBD2 MERTK SAMD5 SLC16A9 TCP11L2 SCPEP1 MAP7 MCF2L CIT CLSTN2 CEP85 STEAP1B MAP3K21 ILF2 NCAM1 TMEM65 RAD18 SLAMF7 COL11A2 PTGFRN EGFR VIPR2 ZRANB3 FAM216B ANO2 DNAH7 RNF135 SGPP1 TPM1 CUX1 CFAP77 SHROOM4 GPR141 PSMD1 POLE OBSCN MAGI1 CNBD1 PTPN2 ZFAND3 THAP12 ADARB1 LEPR CAPN5 PRKCE EMC9 KLF6 PKNOX2 BNIP3L VWA3A KCNT2 ELOVL5 ADAM19 PRKCA NRXN1 ROCK2 TIAL1 NPTXR SLC35F4 GCFC2 CLEC16A TBCEL HBEGF ANKHD1-EIF4EBP3 ATRNL1 PARD3 GATAD2B NKX1-1 KCNK10 SPIRE1 LIN28A TACC2 TGFBR2 CXXC5 TIMP3 KCND3 PPP1R12B PGLYRP2 UBE2R2 FAM47E-STBD1 NSD3 EN1 TSLP ENPP3 ZNF618 BIRC6 BBS9 TRIM66 ZNF397 TTC17 DGKB FOXN2 KIAA0586 RSPO3 DNAJB13 DCDC1 BNIP5 TIAM2 COL4A2 CMSS1 VPS52 CCDC117 RIPOR2 ASCL2 FBXO7 METTL4 EP400 ITPR2 MYRIP SOX30 BABAM2 PRKDC TRAK1 FBLN2 SANBR PCDH11Y MEGF9 TSPAN5 LDHB SLC35B2 AEBP2 PUDP DENND4C CNPY1 IGF2R TEAD1 ABLIM3 AKAP12 CFTR PANK2 PRIM2 LY75 PSME1 CCDC7 RIMS2 GRM5 GPR137B ZNF710 FAM234B HTT PCDH15 HS6ST3 RABEP2 GOPC XG PMM2 SUPT5H RFPL2 HTR1B ALG14 SDHAF4 GPNMB ZNF496 CDK6 DNAH6 ZDHHC11 RNF14 SMG5 ZNF148 FAM47E ATXN7L1 OR2J2 KCNIP2 OTOS UPK1A PRKG1 SMARCD2 TET3 TMCC1 MYO9B NEURL3 GOLGB1 SLC6A1 AMIGO2 PRCP ELAVL2 CNKSR3 MDGA1 ZNF444 GREB1 TRIM7 NIPSNAP2 CCNL1 XKR4 TLCD2 RETSAT RBM26 RGS22 PACSIN1 PALM2AKAP2 CT55 ANKRD28 TMEM154 SMAD3 COX7B2 SYT14 MDGA2 GPATCH2 VPS8 ECPAS EOMES FGF20 SLC8A3 MGAT4B CEP41 ITPRID1 SYNPR ELAPOR1 UXS1 COQ2 QTMAN SFRP1 CPS1 NRG1 PALMD POU6F2 LRRC55 CCBE1 ZNF483 NOC3L ELK4 MRAP VWF SMPD3 ABCC10 LIMK2 PF4 PPP2R5C MROH1 RBKS ATG5 GALNT17 CYP21A2 PRRC2B ZFYVE28 LINGO3 STK39 MTRF1 DTNA GPR162 HMGCS2 BANK1 PTGER3 PROSER3 LRP1B RPRD1A CABCOCO1 SNTB2 LRBA UBE2O KIRREL1 NKAIN2 SNRPD1 KCNS3 EPHA8 GRB14 LRRC2 SORBS2 CEP104 GLCCI1 EPHA4 KLHL29 RHOBTB1 TP53 RIMS3 PRPF40A OSBP2 USP54 LGMN SORCS2 TBC1D22B CLIC5 KMT2C DDX52 MAMDC2 SELENOF ZNF263 CADM1 TIGD5 HNRNPR NT5DC3 ZNF804A CHIT1 MMP16 STK38L SP140L TFF2 ZZEF1 GMDS STON1-GTF2A1L DUSP16 FHIT NDUFV3 ZNF184 C4orf51 SPTBN4 CHLSN HMX1 RALGPS1 UBAC2 EIF2B5 SRGAP3 VDR AKAP6 NDEL1 UPK3B PLCB1 TAB2 FAM3B TRAPPC12 BCL2L10 GABRB3 TTC28 CACNA1C CALCB SLC20A2 ARHGEF1 ZBTB20 AGXT2 EIF2S1 ANO10 DPYSL5 SPAG16 SNX33 SMYD2 PPP3CA LINGO2 MACROD2 ZBTB38 IFNA14 RETREG3 PKNOX1 BLM MACF1 BMPR1B FOXP1 HMGA2 TRIP13 DIO2 DDR1 PTPRB IL7 ANTXRL STK24 TXNRD1 ADGRA3 USP10 LSAMP SLAMF1 ASB2 FOXK1 CYP2C8 NEK11 ASXL3 CCSER1 UBXN11 ABI3BP FAM135B DHX35 COL24A1 CHID1 GFRA2 NNT FAT1 SEC16B DNAH5 BCAR3 STK31 ZDHHC14 STK40 CACNB4 IL16 AKR1B10 RPH3AL RBFOX1 PPP1R14B UPRT CPNE4 STAMBPL1 MPP2 PKHD1 ARHGAP12 POMGNT2 DNAH1 CFAP44 MAK FXR1 SLC5A7 FBXL3 PLCL1 THSD4 TM9SF3 DDX4 LHCGR SNX25 GAP43 SNTA1 HS3ST2 SAMSN1 AFF3 EYS LENEP FILIP1 KBTBD6 RYR3 XRCC5 ANKRD55 SLC35G2 KIF3C NFASC NLGN4X FOXC1 CNTFR GRIA3 CREG2 GKAP1 INPP4B MGAT5 ANTXR2 SFXN1 CCDC39 SWAP70 CEP120 DOCK9 TERT MID1 BRWD3 LRCH1 EDA VWCE LHFPL2 MBD1 TRIM42 UBD MRAS DGLUCY UPP2 LRRC4C ANKRD33B ARRDC1 BMP5 IL17A LUZP2 HLA-DQA1 VCF1 PDE3B BMP6 FAM78B LAMA3 BSDC1 WASF3 SLCO1A2 MPP7 NRBP2 ROBO2 RAP1B USP7 NF1 ZNF280D CHODL RIPK1 CFAP20DC TFPI CD46 TYW1B PAGE2 PNPLA1 FAM194C ARHGAP26 EBAG9 HNF1B ECHDC2 SUPT20HL1 PTPRM MSH4 STS MAPK9 SUB1 COL5A2 PRKAB2 CDH17 SIM2 PTPRD DEPDC5 VAV2 NUAK2 TGM5 TTPAL EVA1C ADAMTS18 TBCC PIBF1 DCP1A FAAH RNF216 MBD5 INKA2 NUP58 KIF6 PARD3B LRRIQ3 COL26A1 SYTL2 RFC3 PHF3 TBC1D8B ME3 EDARADD PPM1E PTPRR NUDT19 PHB2 CTNNA3 PI4K2A XIRP2 TRPC1 C16orf95 SOS2 ZBTB3 TBC1D14 RAB3C MRO CYBB SCN2A AGBL4 COMTD1 BOC TAX1BP1 NAGLU CEP170B DPP6 FOXE1 CEP152 KIFC1 MYO7B FYB2 ARHGAP32 SGCZ NCOA1 ANKHD1 FOXP2 FOXI1 GGACT CARD11 TMEM130 RBBP8 CYSLTR1 SEMA3C LIPA ST6GALNAC5 PDHX GALNT10 TENM2 RALBP1 COL22A1 RNF170 ENPEP GRIN2A ZNF737 PDS5A TNKS PP2D1 LRRFIP1 FBLN5 UVRAG PHACTR1 LHFPL3 SMC1A SCN1A EML1 NXPE3 CASK GALNTL6 RPS6 PTPN5 OLA1 ARID1B CDC42BPB STMN3 FRMD4A ATF6B NCAPG2 OPCML SORL1 SUMO2 NFATC3 NID2 XYLT1 KAZN LMO1 AUNIP DNAH10 LIAS HNRNPF HJV SLC2A13 MYT1L SLC38A2 SLC9A7 GOLGA7 TBC1D2B ITGAV RPL17-C18orf32 EPDR1 TMEM117 POLE4 AGO1 ACBD5 MAP3K4 CAPZA3 KCNQ5 CHIC2 SKAP1 MSH3 VAMP7 GNAO1 TMEM217 SMARCAD1 IL1RAPL1 NCALD ELL2 SNURF SLC25A52 TRPC3 KCNB2 STK10 MED13L GCNT2 CELF1 CA5B LIPH ST8SIA1 CPT1A CDK3 MATN3 ARL15 IFT88 LDAH GRN MYL4 UROD AMBN PPP1R9A MAP7D2 CASD1 TMEM120B CPLANE1 DCC ZMYM2 WWOX DIS3L2 CCDC18 TRH NKAIN3 CLEC20A NHS GABPA DGKQ WWP2 RALYL BEND6 KCNMB2 ZNF469 BAIAP2L1 CNTNAP2 SLC39A11 BTD SGMS2 RFX4 SCAF8 KCNIP4 PF4V1 PABPC4L NEBL CPXM2 ZSCAN30 OR8U3 ANKS1B BTBD16 CRIM1 STAU2 DICER1 ASTN2 SYNE2 PTPN3 TMEM108 SPAG17 DGKD MICAL2 PPP2R2A WDFY4 FAAH2 ATAD3A ATP2B2 LOC105379561 SNTG1 MGMT PIGP FLI1 PAX2 TFF3 ARHGAP42 MRPL46 MIPOL1 PCSK2 TNR MGAT4A RHEX ANKRD22 TAF15 HTR4 SH3D19 STRN SRC IGSF21 HAPLN1 ATG13 ULK1 PIK3C3 ADAMTS19 HHAT PIK3C2B ZFPM2 MTUS2 MUC16 TRAFD1 ACADM PAK1 MGAT4C TANC1 SP6 FILIP1L KLHL14 CENPF TP53BP1 KDM2B PIP4P2 NT5C2 HMCN1 EXOC6B SPOCK1 C9orf153 ASAH2B MGME1 POLR3B SRGAP1 WASHC3 TRPS1 SUZ12 ZMIZ1 CDC42BPA SSPN SUMF1 MPZ ARHGEF26 EXD3 LRRC69 MALRD1 TMC7 TSPEAR RSRC1 TMEM14B RABGEF1 SVBP PDZD2 COX7C XBP1 CASZ1 ANKRD6 KIRREL3 MAN1C1 ACSL3 GLYAT ATF7IP2 ERICH5 SLC10A2 MOV10 FNIP1 UGT2B17 FMO5 TAPBP FCRL5 MEF2C ARHGAP27 CAPN14 TBC1D31 RBPMS ADAMTS12 SC5D TCF12 PLCE1 RAB10 LRRC8D SEPTIN4 VPS13D HK1 GRIK1 LIN9 RMDN2 ZSCAN23 SMYD3 GPC5 TSPAN7 NCMAP TSNARE1 DYSF GPR142 FUT8 SLC8A1 ASPH ATP9B RUNDC3B ITGA9 ARSI INTS9 SYN3 CORO2B SPTLC3 PSG11 FAM107A MPV17 KL EMB TRIM4 RSBN1L LHFPL6 IGF2 OSBPL10 LRRC47 DOP1A SCARA5 CCNG2 PILRB LYST RPS4Y2 ADRA1D ANLN SNRNP27 BCR SSBP2 EMCN STRIP1 AADACL2 SATB2 NDP TMOD3 DMD SH3RF3 WDR37 CAMK1D ACYP2 TAS2R14 RAD52 NBAS YTHDC2 UGT2B7 CTNND2 TMEM50B PPA2 ACKR3 THUMPD3 JUP MAT2B RPS9 PSG6 ANXA11 PKN1 TBC1D13 MOB3B GPR149 MSTO1 NOX4 ZWINT DIAPH3 OR2W3 ARHGAP6 ACSL1 NOD2 LYZL1 ARL6IP5 THOC2 ZDHHC21 LDLRAD2 SVIL GDAP1 FAM149B1 SRCAP RFPL3 YY1AP1 INTS13 KSR1 KDM4C CAPG SLC13A5 DPYD RFTN1 NRAP TRAPPC9 NOS3 ADGRB3 MROH2B LMBRD1 DNAH9 TADA2A NT5C1B SLC17A2 AGAP1 LARP1 GPR173 CDH6 SCUBE1 SMOC2 ZNF140 CEMIP ABLIM1 ADCY1 TOX3 ZNF696 SLC1A1 RAVER2 ASAP1 MARK2 ZNF626 NUP210 MEPE MTHFD2L PLCXD3 FIP1L1 HUS1 DYNC1LI2 USP12 LENG8 CLOCK HDAC9 CREB5 PACRG ERBB4 POLQ SRPK2 SRFBP1 CHGB DRC8 CYB5B OTUD7A PLA2G4D ZNF16 PIWIL1 KALRN TNS1 ACVR1 PDE4D KATNBL1 SEPTIN10 POGLUT1 TFCP2L1 IFI44L USP47 MBOAT2 ST18 VWC2 RNASE1 NCAM2 DMRT1 ZC4H2 SEMA4F CC2D2A OR4L1 PCBP3 ZFR TADA2B STXBP5L SLC7A7 KATNIP ZDHHC11B CHD9 GPC1 HACL1 BHLHE22 RTN3 PTPRC LTBP1 GABRB1 DIP2B NPPC ETV6 KCTD7 IL21 RAD51B CAST PRR18 PLIN2 P2RY10 MRPL1 USPL1 ST6GALNAC3 NINJ2 TRIP12 CSTL1 UMAD1 SCRT1 TNXB TNFRSF11B ARMC9 SLN UTP4 PRB1 VTI1B CCDC91 SRL CACNB2 KTN1 TBC1D8 C6 TEC CDYL DENND5B ADGRG6 ARHGAP24 ABCC9 GRM8 DYNC2H1 KHDRBS2 USP46 SERTAD2 ENOX1 MRPL33 CHST8 NAV3 PHF14 EDRF1 SAMD13 FNDC3B MECOM SLC25A43 KCNIP1 FRYL KIF13A VSTM2A PRKN LTN1 SMIM5 SF3B1 ADAM22 TMEM260 GRIK2 RPGRIP1 CDX2 EPHA6 MTMR10 COL4A1 LLGL2 CSN2 LRP2 KCNQ3 WDPCP SYCP2L ARPC5L PDE1C SF3B3 SLC38A1 TOP2A SSU72L2 TGFBR3 PARP12 FGF14 GPR156 MICU1 NTNG1 CASP10 RNF217 E2F3 DSCAM TRPM3 ZSWIM5 ARHGEF18 TNFSF4 ABCC5 ZSCAN2 TAB3 HFM1 OPHN1 AGMO RFX1 NRXN3 SLC24A2 EXTL3 COL14A1 CHD6 EMG1 STIM1 CADM2 IGF1 SLC38A4 IQCJ-SCHIP1 RORA TRPC4 MTF2 PCDH9 RSPH4A ZNF81 HECTD4 CTNNA2 DNMT1 FBXW4 CHRNA2 PPP6R3 ROBO1 MGAM TRAF6 CAMTA1 ZNF536 PRIM1 TTC27 LY6H OTOA TRANK1 AMMECR1 ADSS1 TENM3 DAB1 PREX1 UACA PIGL ATP5MF ITPR1 TMEM182 CLVS1 ELOVL2 DNAJC6 LPA VPS13B CASS4 TRABD2B DIP2C LRRC7 NOS1 SORD MYLK SEL1L LYZL2 RTL3 HS2ST1 APOLD1 MAP3K9 SDK1 PTCHD4 MSI2 TGDS IMPA2 ABCC2 RINL SLC34A1 NEDD4 MEIS2 CEP192 ZC3H15 TAOK3 LPIN2 NIPAL4 ST3GAL1 NLRP2 RECQL5 SLC10A7 RANBP17 FSTL4 FUT3 PAM XRCC1 CETP GPR63 BACH1 CEP128 TBCA SHROOM3 MARCHF1 MTAP TMEM26 WIZ PAPPA GHR TRIM31 SMOC1 SKAP2 FBXW11 DPF3 CBLB PARP14 SALL1 CACNA1E NT5C1B-RDH14 ZNF251 NIPAL2 HNF1A LRMDA LRRC37A3 MCIDAS MAPK4 MAPT TSPAN18 CPVL LPGAT1 SEPTIN9 SLC35B3 VMP1 DBT PRMT8 THADA TRMT2B ATG4C TRIM58 RNF220 SLC41A3 BEND3 ARHGAP31 CTLA4 ST6GAL2 SSU72L5 CERT1 MINAR1 CD109 ARHGAP35
Column: 41467_2018_7041_MOESM7_ESM.xlsx-SD5_SV_genes-Gene
Caption: followed by PDE11A, TTC28, FHIT, and PARK2 (Fig. 3, Supplementary Figure 4, Supplementary Figure **5**)  Supplementary Data 5

Genes (56): TTN CDH11 KCTD1 FCRL5 KRAS FOXP2 FMR1 TCF7L2 OR5W2 IL1RAP EPS8L2 OR2T33 TBC1D17 ANO5 COL6A5 PROKR1 VPS13D NFASC FBXW7 DACH2 TRPM3 SHANK1 XKR4 NTRK3 SPHKAP ERVK3-1 DST EVC CYP11B1 POLDIP3 ZNF793 CBLB IFI44L APC MGAM PTAR1 CBL RNF217 AMOTL1 TP53 TNFRSF11A GRM8 WAS HK3 LRP1B TRABD2B NDN ARHGEF33 CD47 CNTNAP2 NAV2 MGAT5B SOX9 MMP16 WDR49 RP1
Column: 41467_2018_7041_MOESM14_ESM.xlsx-SD12_mutation_correlation-ChiSq_test_using_both_tumor_and_metastasis_samples; 41467_2018_7041_MOESM14_ESM.xlsx-SD12_mutation_correlation-ChiSq_test_using_only_tumor_samples; 41467_2018_7041_MOESM14_ESM.xlsx-SD12_mutation_correlation-ChiSq_test_using_both_tumor_and_metastasis_samples_1; 41467_2018_7041_MOESM14_ESM.xlsx-SD12_mutation_correlation-ChiSq_test_using_only_tumor_samples_1; 41467_2018_7041_MOESM14_ESM.xlsx-SD12_mutation_correlation-ChiSq_test_using_both_tumor_and_metastasis_samples_2; and 11 more
Caption: only in left sided sigmoid (compared to right sided colon and caecum) (Supplementary Data **12**)  Supplementary Data 12

Genes (822): CBFB USP11 RASSF1 MYH9 KMT2B FOXL2 RASA1 FSTL3 RBM15 JAK3 MAP2K2 KIAA1549 NCOA4 ERBB2 WDCP CEP43 GSTT1 DDX10 SMAD3 PAFAH1B2 FBXO11 PTEN FANCC PMS1 CAMTA1 CREB1 TRRAP ETV6 RUNX2 STAT5B FANCI RYR3 NACA RARA MTAP XPO1 MAPK10 CD5 NRG3 GATA5 GLA WIF1 AKT1 GPC3 LCP1 FGF3 CASP8 B2M GOPC IGH TET2 ABRAXAS1 ERBB4 TCF3 CDKN1C CEBPA DEK DNMT3A FOXO4 LRIG3 HMGA2 MUTYH CYLD TGFBR2 MALT1 EPCAM RAD51AP1 POU2AF1 RHBDF2 MYL3 HLA-A PRDM16 EPAS1 LMTK3 BRPF1 MYC STIL FGF1 BIRC3 WRN PDCD1LG2 MUC1 GSTM1 PTPRJ KNL1 TMSB4X TSC1 RSPO2 CD79A PRF1 MYCT1 ALDH2 KCNQ1 ACSL6 GAK HPS1 TMEM43 MTCP1 PAX7 CARS1 SMARCB1 PAX8 ARHGAP26 DDX6 MAPK9 CD99 GATA6 SNX29 FGFR3 CDH11 VEGFB NCOA1 TMPRSS2 TRAF7 CTLA4 CD274 KMT2A PRKAR1A FASLG BTG1 RECQL EHBP1 LPP COL2A1 AR MAP3K6 RAD50 FOXA1 HORMAD2 EGLN1 SOX2 NKX2-1 GPRC5A FGF4 EXT1 RUNX1T1 PALB2 ABL1 PLK1 TP53 IDH1 ERRFI1 MYBL1 NOTCH1 AFF4 RYR1 PBRM1 VHL NBN FANCD2 SLC45A3 DDX5 TCEA1 MYL2 ABI1 MLLT6 BRD3 RAD54L TCF7L2 PPP2R2A PIM1 PIK3CD EML4 SMAD1 NIN KIF7 BRCA1 SDHD NRG4 WNK2 PLAG1 CDKN1B FANCA UBE2N ZNF331 EZR AXIN1 PLCG1 PDGFA MLLT11 PTCH1 MAP3K1 STAG2 RHEB POU5F1 MDM2 RGSL1 CNTRL KIF1B NFKBIE EXT2 SMARCA4 VTI1A MLLT10 HNF1A PCM1 ATP2B3 CCNB1IP1 AIP NFKB2 CCND2 EGFL7 TSHR SYK RYBP NPM1 OSM CCDC6 RSPO3 ETV5 SPECC1 MLH1 GABRA6 COL3A1 RPA1 VAV1 MET RIT1 CRLF2 LMTK2 KLF4 FH DDB2 CDKN2C TRIP11 CNOT3 CLIP1 KDM5C PARP1 RINT1 MAPK7 FIP1L1 RAP1GDS1 XRCC1 SMAD4 BCOR BCL11A TNFRSF17 FOXO1 SFPQ DSP KAT6B IL6R SSX1 PIK3R1 RNF2 FNBP1 KMT2C FHIT NONO LDLR BRD4 ACSL3 SOX17 GNAS CARD11 TERT FLCN PIGA E2F3 PWWP2A ELN GATA2 FLT3 SEPTIN5 RHOA MDM4 CDK2 NAB2 GOLGA5 PDE4DIP DSG2 AKT3 OMD CHN1 PIK3R2 ZNF521 ARHGAP45 ERCC2 PHF6 KLF6 RPL22 CLDN18 BCL7A RPL10 ATIC HOXA13 ACTA2 ATR CDK9 PDGFRB LATS1 NDRG2 NCOA2 GLI2 PCDH8 FGFR2 PTCH2 SDHA NSD1 RAD51B ARNT PAX3 MSH2 PRCC ETV4 TAOK2 TCF12 GAS7 HOOK3 AFF3 APOB NUTM1 PRKAG2 JAZF1 HOXA9 RYR2 BMPR1A MAPK13 CREB3L2 AFDN PTPN12 DLC1 CREBRF ROS1 GMPS CD79B IRF4 MAPK1 TCF4 RUNX1 CCNE1 MRTFA HDAC2 CDKN2A PAX5 TRIM27 SS18 ERCC6 SRSF2 SSX4 XRCC3 PBX1 NOTCH2 COX6C CDK5RAP3 MYD88 SDC4 NRG1 MN1 SRSF3 PARP3 PATZ1 AKAP9 EIF4A2 RALGDS USP6 RRAS2 MGA HOXC11 RB1 BCL9 LSM14A LYL1 RHOH ROR1 PPARG XRCC2 DCHS2 CBFA2T3 TNFAIP3 NFKBIA RNF43 JAK2 CDK6 FANCL HSP90B1 FEV EPS15 MYCL PKP2 CHCHD7 ARHGEF12 RICTOR RAD51C HOXD11 KLK2 PIK3C2G BRD2 EGLN2 ARHGAP24 KAT6A MLLT3 MRE11 MYL1 TTL IL6 RIMS1 TMEM127 ID3 PER1 ARID3A POT1 CD74 FBN1 MAPK12 KCNJ5 ATP1A1 XPA HEY1 SRGAP3 EP300 MAP2K4 HSP90AA1 OLIG2 EIF3E GLI1 ARHGEF26 FOXO3 ARHGAP6 FAT4 ELL CEP89 KMT2D TOP1 MYBPC3 CDX2 IGF1R CHIC2 TNNT2 TFPT UBR5 CACNA1S CDK5 CBLC FGFR4 CUX1 TSC2 RAF1 MAPK4 TET1 PTPN3 LMNA DDIT3 MMS19 PML PLK2 MCL1 KITLG EZH2 NF1 ELK4 GPHN NRG2 MEN1 FOXP1 TEAD1 FCRL4 TNNI3 HNRNPA2B1 POLD1 CDK4 RAD54B CHEK2 ATM CNBP BRCA2 PELP1 RAD21 PHLPP1 KIF5B CDK1 MPL NSD2 MITF BMP2 H3-3A NTRK3 RABEP1 CDC73 ZNF217 TAF15 CLP1 COL1A1 MLF1 SLC34A2 HIP1 ASPSCR1 PPP2R1A MST1R CLTCL1 RBM10 GLI3 ELF4 TRIM24 PRRX1 PDGFB REL MYB AURKA HRAS CHEK1 PLK3 NAMPT GATA4 MAPK3 CIITA ZBTB16 AFF1 PPFIBP1 ARID2 TPM4 SDHB HMGA1 VEGFA HORMAD1 H4C9 RELN SMAD2 PARP2 BCL11B NRAS KDM6A FCGR2B BRAF IL21R P2RY8 SUZ12 ZNF384 SFRP1 CTNNB1 CDH1 CDK12 ERCC4 MECOM IL7R ETV1 MAPK15 PPM1D RPL5 LMO1 FGFR1 SETBP1 YWHAE BCL3 MYH11 BCL6 NSD3 BTK HLF PTPRB KEAP1 CSF3R NUP98 TFE3 YAP1 SEPTIN6 FLT1 SPTA1 LIG1 TRIM33 AURKC TLX3 ARID1A SHTN1 CREB3L1 CEP57 FANCF MSN TPR MYH7 KLK1 SBDS SOS2 STK11 NUMA1 SDHAF2 APC ACVR1 HERPUD1 IL6ST PTPN11 PTPN1 FAT3 TLX1 EWSR1 TFG PIK3R5 RUNX3 ITK TFEB CRKL PTPN2 ATRX SMARCE1 BCR NCKIPSD CDKN1A EGF FLI1 MAF ID2 ERCC1 RAP1B ABL2 LIFR NFIB MGMT IDO2 SOX10 BARD1 GATA3 ERG KDSR BCL2 MERTK SSX2 EGFR TEK CTAG1B IDH2 RPN1 SLX4 PICALM CALR THRAP3 WAS SMO RAD51 STAT3 CREBBP STAT6 MACC1 TBL1XR1 MAPK14 PNKP SH3GL1 XPC NTRK2 PDCD1 RAD18 NUDT1 TCL1A NT5C2 TAL2 ERCC5 HGF DCTN1 MAP2K1 RPTOR MAPK8 DNM2 BCL10 CDKN2B SEPTIN9 HIF1A DCHS1 FUBP1 CLTC AXL RNF213 MYO5A IKZF1 TPM1 DSC2 HOXC13 FAT1 GNA11 LHFPL6 CYP3A5 HSP90AB1 MDH2 KDR CCND3 TRAP1 LMO2 NTRK1 U2AF1 CDKN2D KTN1 ARAF SUFU BAP1 FANCB PCSK7 KRAS IL2 ARHGAP36 ZRSR2 MSI2 ZMYM2 LASP1 KLB TPM3 RECQL4 JUN IRS2 FAT2 DAXX NDRG1 ACTC1 ZCCHC8 WT1 MLLT1 JAK1 ERBB3 MYLK MAFB SH2B3 MED12 CRTC3 CCND1 CBL STK36 ASXL1 GAS6 CACNA1D PMS2 TAL1 PALLD MYCN AKT2 NFE2L2 DIS3L2 GNAQ CANT1 CSF1R PDGFRA TGFBR1 MYEOV PCSK9 MLH3 GATA1 FYN CBLB SRC DDR2 MAX TRIM37 DDR1 KCNH2 BLM TENT5C OSMR ATF1 PTPRF TBR1 DDX3X RANBP17 TFRC NR4A3 SF3B1 ESR1 FANCG NUP214 BRIP1 GRM1 FBXW7 MAPK6 PRDM1 DICER1 LCK HOXA11 PTPRC SETD2 PIK3CA PIM2 RET LZTR1 SDHC LDB1 SS18L1 RAD51D KDM5A EPHB2 MAPK11 EPHA3 FANCE FUS RAC1 POLE BUB1B H3C2 ERCC3 D2HGDH IGL CIC XAB2 RMI2 MAML2 HOXD13 H3-3B KIT SET FGF2 RAB35 SSRP1 PSIP1 PHOX2B CRTC1 FANCM MSH6 PTPRK FAS MTOR HIC1 EBF1 SCN5A ERC1 DDB1 ALK ETS1 ECT2L WWTR1 SOCS1 MNX1 NF2 SHH BRPF3 FLT4 TSSK3 NFATC2
Column: 41467_2018_7041_MOESM10_ESM.xlsx-SD8_clinical_coding_mutations-Gene
Caption: FGF1, BRCA2, TP53, and KDR and tumor-specific splice site mutations of JAK2 (Supplementary Data **8**)  Supplementary Data 8

Paper: PMC6235880
